Paper: PMC5979358
Source: Rummagene, which extracts columns of genes from supplementary tables. Genes are given as human symbols even where the study used another organism, and not in the table's order.

Column: ijms-19-00969.nxml--GENE_SYMBOL
Caption: and TYR, which are otherwise poorly expressed in our panel of liposarcoma cell lines (**Table 3**)  Endogenous mRNA expressionS100BMITFTYRMLANASOX10
Genes (5): MITF, MLANA, S100B, SOX10, TYR
